Paper: PMC11237920
Gene lists read by software from the paper's tables and supplementary files (Rummagene). Names were converted to human gene symbols, whatever the organism studied; row order is not kept.

Column: DataSheet1.pdf-2-RECQL5
Genes (32): TTC23L, UIMC1, ZNHIT3, WDR4, CETN3, DNAJC7, SERPINA11, CCDC30, GIN1, CSTF3, MTNAP1, APOC3, KCTD2, WDR70, FAF2, SF3A3, GPBP1, AMZ2, WDR41, CDC23, SLU7, JRK, ERCC8, MRNIP, TARDBP, ZFP62, MRPS27, IFT172, MED7, DZANK1, DROSHA, WDCP

Column: DataSheet1.pdf-3-APCS
Genes (14): APOC1, AFM, MT-CO1, UROC1, HSD11B1, CLEC3B, RIPPLY1, ALDOB, HJV, G0S2, OPRPN, BAAT, TM6SF2, RAMP3
